Paper: PMC9432122
Gene lists read by software from the paper's tables and supplementary files (Rummagene). Names were converted to human gene symbols, whatever the organism studied; row order is not kept.

Column: mmc1.docx-2-Item
Genes (11): BBS9, SUPT20H, C5, C12orf57, C4A, C3, C6, C7, C2, C9, PLAC8

Column: mmc1.docx-5-Item
Genes (11): F2, F9, MAMLD1, ATP5PF, F10, F12, F7, F11, F8, F3, F5
